Paper: PMC7418817
Gene lists read by software from the paper's tables and supplementary files (Rummagene). Names were converted to human gene symbols, whatever the organism studied; row order is not kept.

Column: CTM2-10-e147-s004.xlsx-Sheet1-Preferred_Name
Caption: Supporting Information  Click here for additional data file
Genes (14): ABCA13, EEF1A1, HSPA5, HSPA9, PTPN9, RPL15, RPL18, RPL6, RPL7, SNX27, SPANXA2, STXBP6, TLE4, TUBA1A

Column: CTM2-10-e147-s002.xlsx-Sheet1-GeneSymbol
Caption: Supporting Information  Click here for additional data file
Genes (141): ABCB6, AKT1, AKT2, AKT3, AMBRA1, APAF1, ATG10, ATG101, ATG12, ATG13, ATG14, ATG16L1, ATG16L2, ATG2A, ATG2B, ATG3, ATG4A, ATG4B, ATG4C, ATG4D, ATG5, ATG7, ATG9A, ATG9B, ATM, ATR, BCL2, BCL2L1, BECN1, BNIP3, BNIP3L, BRSK1, BRSK2, CAMK1, CAMK1D, CAMK2B, CAMK2D, CAMK2G, CDK1, CDK11A, CDK16, CDK17, CDK18, CDK2, CDK5, CDKL1, CDKL5, CELF1, CELF5, DRAM2, FBXW7, GABARAP, GABARAPL1, GABARAPL2, GOPC, GRAMD1B, HARBI1, HUNK, MAP1LC3A, MAP1LC3B, MAPK1, MAPK10, MAPK15, MAPK3, MAPK7, MARK1, MARK2, MARK3, MARK4, MELK, MTOR, MTRF1L, MYD88, NBR1, NUAK1, NUAK2, PA2G4, PIK3C2A, PIK3C2B, PIK3C3, PIK3CA, PIK3CB, PIK3CD, PIK3CG, PIK3R4, PKN2, PNCK, POC1A, POC1B, PRKAA1, PRKAA2, PRKACA, PRKACB, PRKCB, PRKCE, PRKCH, PRKDC, RAB5A, RAB5B, RAB5C, RB1CC1, RPS6KA1, RPS6KA3, RPS6KA4, RPS6KA6, RPS6KB1, RPS6KB2, RUBCN, SGK2, SH3GL1, SH3GLB1, SH3GLB2, SIK2, SIK3, SNRK, SNRNP40, SNX1, SNX27, SNX30, SNX4, SQSTM1, STK36, TEP1, TOR1B, TP53INP2, TPR, TRRAP, ULK1, ULK2, UVRAG, VMP1, VPS13A, VPS13C, WDR3, WDR45, WDR45B, WDR5, WDR5B, WIPI1, WIPI2, ZFYVE1

Column: CTM2-10-e147-s003.docx-0-Gene_Symbol
Caption: Supporting Information  Click here for additional data file
Genes (13): ATG9A, ATG9B, BECN1, CD24, CD44, CDH1, CDH2, CTNNB1, HPRT1, SNAI1, STXBP6, VIM, ZEB1
